Gene lists read by software from the paper's tables and supplementary files (Rummagene). Names were converted to human gene symbols, whatever the organism studied; row order is not kept.

Genes (12): H1-5, RLN2, BRI3, C6, H1-2, C3, H1-1, C2, HMX1, C5, C4A, H2BC21
Column: mmc1.docx-2-Unnamed_0
Caption: Supplementary material

Paper: PMC9803823
